Source: Rummagene, which extracts columns of genes from supplementary tables. Genes are given as human symbols even where the study used another organism, and not in the table's order.

Genes (7): GSTA3, GSTA4, GSTM1, GSTP1, HMOX1, NQO1, SOD1
Column: v1.xml-Table_1-Gene

Genes (5): GSTM1, GSTP1, HMOX1, NQO1, SOD1
Column: v1.xml-Table_2-Gene

Paper: PMC4167054
